Gene lists read by software from the paper's tables and supplementary files (Rummagene). Names were converted to human gene symbols, whatever the organism studied; row order is not kept.

Genes (5): IL2 IL10 CXCL8 CRP IL6
Column: fimmu-12-748397.nxml--Cytokine
Caption: simple two-tailed Mann-Whitney U test for significance for the correlation matrix. As shown in **Table 1**  Correlation modeling of plasma cytokine levels with 100 significantly changing microbial species in geriatric animals compared to young adultCRPIFN-γIL2IL6IL8IL10NeopterinTNFa

Paper: PMC8560971
